Paper: PMC11747196
Source: Rummagene, which extracts columns of genes from supplementary tables. Genes are given as human symbols even where the study used another organism, and not in the table's order.

Column: mmc1.xlsx-Table_S2-Human_milk_feeding_practices_and_serum_immune_profiles_of_one-year-old_infants_in_the_CHILD_birth_cohort_study_Ames_et_al
Genes (72): ADA, ARTN, AXIN1, CCL11, CCL13, CCL19, CCL2, CCL20, CCL23, CCL25, CCL28, CCL3, CCL4, CCL7, CCL8, CD244, CD274, CD40, CD5, CD6, CD8A, CDCP1, CSF1, CST5, CX3CL1, CXCL1, CXCL10, CXCL11, CXCL5, CXCL6, CXCL9, DNER, FGF19, GDNF, HGF, IL10, IL10RA, IL10RB, IL12B, IL13, IL17A, IL17C, IL18, IL2, IL20RA, IL2RB, IL4, IL5, IL6, IL7, KITLG, LIF, LIFR, LTA, MMP10, NRTN, NTF3, OSM, S100A12, SIRT2, SLAMF1, STAMBP, SULT1A1, TNF, TNFRSF11B, TNFRSF9, TNFSF10, TNFSF11, TNFSF12, TNFSF14, TSLP, VEGFA

Column: mmc1.xlsx-Table_S4-Human_milk_feeding_practices_and_serum_immune_profiles_of_one-year-old_infants_in_the_CHILD_birth_cohort_study_Ames_et_al; mmc1.xlsx-Table_S5-Human_milk_feeding_practices_and_serum_immune_profiles_of_one-year-old_infants_in_the_CHILD_birth_cohort_study_Ames_et_al; mmc1.xlsx-Table_S7-Human_milk_feeding_practices_and_serum_immune_profiles_of_one-year-old_infants_in_the_CHILD_birth_cohort_study_Ames_et_al; mmc1.xlsx-Table_S8-Human_milk_feeding_practices_and_serum_immune_profiles_of_one-year-old_infants_in_the_CHILD_birth_cohort_study_Ames_et_al; mmc1.xlsx-Table_S9-Human_milk_feeding_practices_and_serum_immune_profiles_of_one-year-old_infants_in_the_CHILD_birth_cohort_study_Ames_et_al
Genes (62): ADA, AXIN1, CCL11, CCL13, CCL19, CCL2, CCL20, CCL23, CCL25, CCL28, CCL3, CCL4, CCL7, CCL8, CD244, CD274, CD40, CD5, CD6, CD8A, CDCP1, CSF1, CST5, CX3CL1, CXCL1, CXCL10, CXCL11, CXCL5, CXCL6, CXCL9, DNER, FGF19, HGF, IL10, IL10RA, IL10RB, IL12B, IL17A, IL17C, IL18, IL4, IL6, IL7, KITLG, LIFR, LTA, MMP10, NTF3, OSM, S100A12, SIRT2, SLAMF1, STAMBP, SULT1A1, TNF, TNFRSF11B, TNFRSF9, TNFSF10, TNFSF11, TNFSF12, TNFSF14, VEGFA
